Source: Rummagene, which extracts columns of genes from supplementary tables. Genes are given as human symbols even where the study used another organism, and not in the table's order.

Genes (17): B2M BRD2 C4A CENPA CIITA CYP21A2 HLA-DMA IL4I1 KIFC1 TAP1 TAP2 TAPBP TNXB TRIM27 TRIM39 TRIM41 TRIM7
Column: 1741-7007-8-29.nxml--Chicken
Caption: of the zebra finch genome assembly we found one or more homologous loci for **1**  MHC genes identified in the survey of the zebra finch genome assemblyGeneCD1TNXBCYP21CENP-AC4TAP1TAP2Class IDMADMBBRD2Class IIBTAPBPBlec1NKrBGTRIM41TRIM27TRIM39TRIM27.2TRIM7LAOTRIM7.2KIFC1Class IIACIITAIiB2M

Paper: PMC2907588
